Gene lists read by software from the paper's tables and supplementary files (Rummagene). Names were converted to human gene symbols, whatever the organism studied; row order is not kept.

Genes (23): CXCL12, CCL27, CCL11, CXCL16, CCL17, CXCL11, CCL1, CXCL9, CCL20, CXCL2, CCL2, CXCL1, CCL5, CXCL13, CCL3, CCL19, CCL25, CCL24, CXCL5, CCL21, CCL22, CX3CL1, PF4
Column: ijmsv15p1473.nxml--Chemokine
Caption: mouse macrophage cell line RAW264.7 cells to secrete a variety of chemokines. LPS and **1**  The results of 25 mouse chemokines detection of cell culture supernatant (pg/ml)Standard nameCCL1CCL2CCL3CCL5CCL9CCL11CCL12CCL17CCL19CCL20CCL21CCL22CCL24CCL25CCL27CXCL1CXCL2CXCL4CXCL5CXCL9CXCL11CXCL12CXCL13CXCL16CX3CL1

Paper: PMC6216051
